Paper: PMC12728105
Source: Rummagene, which extracts columns of genes from supplementary tables. Genes are given as human symbols even where the study used another organism, and not in the table's order.

Column: 12672_2025_Article_3982.nxml-Table_1-Gene
Genes (7): THBS1 IBSP COL8A1 MID1 GBP5 CXCL8 HES5

Column: 12672_2025_Article_3982.nxml-Table_2-Gene
Genes (6): THBS1 GBP5 CXCL8 COL8A1 IBSP HES5

Column: 12672_2025_3982_MOESM1_ESM.docx-1-
Genes (23): COL5A2 LUM COL4A2 NAMPT HES5 THBS1 GBP1 HES6 FN1 COL3A1 COL8A1 COL1A1 COL4A1 CD36 COL6A2 COL1A2 IBSP PLAU CXCL8 VEGFA ANGPT2 GBP5 LAMB1
